Paper: PMC2670486
Source: Rummagene, which extracts columns of genes from supplementary tables. Genes are given as human symbols even where the study used another organism, and not in the table's order.

Column: v1.xml-Table_3-Gene
Genes (11): BRCA1, CCNE1, ERBB2, FGF1, IGF2R, MUC1, MYC, NCOA3, PRKCI, RAB25, ZNF217
